Gene lists read by software from the paper's tables and supplementary files (Rummagene). Names were converted to human gene symbols, whatever the organism studied; row order is not kept.

Genes (7): ACSL4, CHAC1, GPX4, OTUB1, PTGS2, SLC7A11, TRIM26
Column: FSB2-39-e71128.nxml-TABLE_1-Gene

Paper: PMC12516175
